Paper: PMC11437961
Gene lists read by software from the paper's tables and supplementary files (Rummagene). Names were converted to human gene symbols, whatever the organism studied; row order is not kept.

Column: mmc1.docx-1-Target_genes
Genes (7): POU2F3 TFEB FRY EGFR TRMT11 GAPDH FMR1
